Paper: PMC10041766
Gene lists read by software from the paper's tables and supplementary files (Rummagene). Names were converted to human gene symbols, whatever the organism studied; row order is not kept.

Column: 12920_2023_1485_MOESM1_ESM.docx-0-Supplementary_table_2_260_DE-GaGs_identified_in_PTC
Caption: days longer than 30 days for our analysis. Volcano plot showed the identification of 5,**2**  Supplementary Material 1
Genes (259): ST6GALNAC5, B4GALNT2, B3GNT7, SYT4, RNF24, ST8SIA2, ARHGEF2, GDF15, GOLGA8T, GALNT13, STX11, MUC5AC, ACER2, TMEM59L, RHBDF1, EMP2, CSGALNACT1, FGF23, CHST9, CLVS2, DCN, ZDHHC11B, TENM1, IGFBP6, FAT2, SHH, FIBIN, WNT7B, SDC1, B3GNT6, FUT2, TNFRSF10A, FGFR2, TGFB1, AHSG, QSOX1, POSTN, ATG9B, VGF, FMOD, CSPG4, SPRR3, GOLGA8R, MYOC, CD44, SYT1, KIF20A, S100A3, SH3RF1, LYPLA2, TRAPPC3L, MMP11, SFTA2, XPR1, GFRA1, HS3ST6, FGFR3, GALNT7, F2R, EXTL1, GALNT5, PMEPA1, PROZ, NOS3, TGFBI, ELF3, ATP2C2, PI4K2A, STMN2, DAPK2, SYNDIG1L, LRRK2, PERP, SREBF1, ASIC1, WNT3A, ATP11A, HSPB6, SYN1, IL17RD, NOTCH3, PPP1R15A, NPY, GOLGA8A, S100A1, B3GNT8, BIRC7, DSEL, MPL, ABCA12, PDGFB, PKMYT1, PROC, APLP1, GDNF, CSPG5, KCNS3, RNF144A, ABCB11, WNT7A, CRYAB, B3GALT5, TMC6, CHPT1, SLPI, GBP1, CCDC170, RNF183, CD55, RPH3A, CHST6, APOE, RAB15, PLA2G5, SLC18A3, B3GALT2, AGRN, MS4A6E, CTSC, GALNT9, F7, SDC3, KDELR3, CDK5RAP2, RAB27B, GCNT4, MALL, OGN, ST3GAL5, GOLGA8Q, CLVS1, WNT5A, PHEX, COLEC10, SDC4, GPC3, PLK3, GLT8D2, CXCL14, RNF175, MUC5B, MAMLD1, PDGFA, HIP1, TMEM79, ST8SIA4, BDKRB2, MTUS1, CYTH3, SYNE1, MUC1, CREG2, FUT9, PDGFRA, MUC4, FHDC1, CLSTN2, EHF, JAKMIP3, SLC24A5, B4GALT6, ATP8A2, STEAP4, OLFM3, CHST13, CAMK1G, GOLGA8M, TRIM22, LRP2, CD247, RBFOX1, F10, HS6ST2, TLR2, RAP1GAP, CDH15, SOD3, MMP16, PDE9A, MANEAL, CAPN8, SPP1, FAM20A, COL26A1, COL1A1, MSLN, MUC20, AGRP, MYRF, RAB3B, TMEM132A, FLNA, PAM, OMD, B3GNT3, NLGN1, GOLGA7B, ABCA6, RHOBTB3, FUT1, SPRY1, RAB27A, PLD3, TPPP, PROS1, FCGR2A, MUC21, ZDHHC11, GOLT1A, GOLGA8O, DEFB1, NCAM1, PCSK6, FGF7, SNAP25, CABP7, KCNJ2, BMP1, B3GAT1, ASAH2, KLK11, ST8SIA3, B4GALNT3, BGN, HS3ST4, MGAT4B, HLA-G, CLU, VCAN, LHB, CLIP3, EPHA4, GBP3, WNT3, FUT3, CHST2, SOST, MTTP, GPC2, OCIAD2, STEAP2, PCSK1N, RAB34, TMEM130, IGFBP1, MGAT3, CHST11, SERPINA1, FAM20C, ACAN, GOLGA8K, PCSK9, BAIAP3, MMP14, GALNTL6, MUC19, WWOX, BCAN, PCSK1

Column: 12920_2023_Article_1485.nxml--Target_gene
Caption: experiment was repeated 3 times. Sequences of primers were listed as shown in Table **1**  Sequences of primers for RT-qPCR analysesGAPDHreversePOSTNKIF20AATG9BRNF144ATMEM130PKMYT1MANEALCAPAN8ABCA12SOD3SPRR3
Genes (11): PKMYT1, ATG9B, RNF144A, TMEM130, POSTN, ABCA12, MANEAL, SOD3, SPRR3, GAPDH, KIF20A
